Source: Rummagene, which extracts columns of genes from supplementary tables. Genes are given as human symbols even where the study used another organism, and not in the table's order.

Genes (9): CYP46A1, LRP1B, APOE, LDLR, HMGCS1, HMGCS2, LCAT, APOC3, ABCA1
Column: main.pdf-1-Genes_hamster

Genes (13): LCAT, ACTB, VLDLR, LRP1B, CYP46A1, HMGCS1, ABCA1, SREBF2, APOE, HMGCS2, LDLR, SREBF1, APOC3
Column: main.nxml--Genes_hamster
Caption: GAPDH were used as reference genes. Primer sequences of target genes were listed in **Table 1**  Primer sequences used in RT-PCR analysisABCA1APOC3APOECYP46A1HMGCS1HMGCS2LCATLDLRLRP1BSREBF1SREBF2VLDLRACTB

Paper: PMC10230638
